Gene lists read by software from the paper's tables and supplementary files (Rummagene). Names were converted to human gene symbols, whatever the organism studied; row order is not kept.

Genes (21): FGFR2, KDR, PLET1, SLC38A1, CAT, MMP9, HMOX1, STAT3, TJP1, IGF1R, ESR1, EGFR, CTNNB1, PIGF, FLT1, BAX, SLC38A2, CDH1, IL10, FGFR1, CCND1
Column: fvets-12-1548263.nxml-Table_1-Categories

Paper: PMC12055862
